Paper: PMC7654217
Source: Rummagene, which extracts columns of genes from supplementary tables. Genes are given as human symbols even where the study used another organism, and not in the table's order.

Column: fnsys-14-559313.nxml--Injury_level
Caption: clinically motor complete and sensory complete or incomplete SCI are included in this study (**Table 1**)  Characteristics of the research participantsT1C7C6C4C5C2C8
Genes (5): C2, C6, C5, C7, C4A
